Source: Rummagene, which extracts columns of genes from supplementary tables. Genes are given as human symbols even where the study used another organism, and not in the table's order.

Genes (6): GAPDH, GSDMD, IL18, MAP1LC3A, NLRP3, PINK1
Column: fendo-14-1077315.nxml--Gene
Caption: 2-△△CT method. The primer sequences (5′ to 3′) of target genes are shown in **Table 2**  Primer sequences of the target genesPINK1ParkinLC3p62Beclin1NLRP3Caspase-1GSDMDIL-18IL-1βGAPDH

Paper: PMC9911881
